Paper: PMC8027380
Source: Rummagene, which extracts columns of genes from supplementary tables. Genes are given as human symbols even where the study used another organism, and not in the table's order.

Column: 41419_2021_3621_MOESM6_ESM.docx-0-Gene
Caption: GAPDH was utilized as inner control, and related primers used were showed in Table **S3**  Table S3
Genes (21): AKT2 AMIGO2 CCN2 EIF2S3 EXOSC6 FAM117B GAPDH KAT6A MCM8 MCM9 MDM2 OLFML2A PIM1 POLE2 PSMD5 SCUBE3 SMAD5 THBS1 TMED2 TMED4 XIAP
